Paper: PMC9667556
Source: Rummagene, which extracts columns of genes from supplementary tables. Genes are given as human symbols even where the study used another organism, and not in the table's order.

Column: Table1.xlsx-Table_1_4-Symbol
Caption: Click here for additional data file
Genes (1375): A2M, ABCC4, ACKR1, ACKR2, ACKR3, ACKR4, ACO1, ACTA1, ACTG1, ACVR1B, ACVR1C, ACVR2A, ACVR2B, ACVRL1, ADA2, ADAR, ADCYAP1R1, ADIPOQ, ADIPOR1, ADIPOR2, ADM, ADM2, ADRB1, ADRB2, ADRM1, AEN, AGER, AGRP, AGT, AGTR1, AGTR2, AHNAK, AIMP1, AKT1, AKT2, AKT3, ALB, AMBN, AMELX, AMH, AMHR2, ANGPT1, ANGPT4, ANGPTL1, ANGPTL2, ANGPTL3, ANGPTL4, ANGPTL5, ANGPTL6, ANGPTL7, ANOS1, ANXA6, AP3B1, APLN, APLNR, APOBEC3A, APOBEC3C, APOBEC3F, APOBEC3G, APOBEC3H, APOD, APOH, APOM, AQP9, AR, ARAF, AREG, ARG2, ARRB1, ARTN, AVP, AVPR1A, AVPR1B, AVPR2, AZGP1, AZU1, B2M, BACH2, BCL10, BCL3, BDNF, BECN1, BID, BIRC5, BLNK, BMP1, BMP10, BMP15, BMP2, BMP3, BMP4, BMP5, BMP6, BMP7, BMP8A, BMP8B, BMPR1A, BMPR1B, BMPR2, BPHL, BPI, BPIFA1, BPIFA2, BPIFA3, BPIFB1, BPIFB2, BPIFB3, BPIFB4, BPIFB6, BPIFC, BRAF, BRD8, BST2, BTC, BTK, C3, C3AR1, C5, C5AR1, C5AR2, C8G, CACYBP, CALCA, CALCB, CALCR, CALCRL, CALR, CAMP, CANX, CARD11, CASP3, CAT, CBL, CBLB, CBLC, CCK, CCL1, CCL11, CCL13, CCL14, CCL15, CCL16, CCL17, CCL18, CCL19, CCL2, CCL20, CCL21, CCL22, CCL23, CCL24, CCL25, CCL26, CCL27, CCL28, CCL3, CCL3L1, CCL3L3, CCL4, CCL4L1, CCL4L2, CCL5, CCL7, CCL8, CCN1, CCN2, CCN3, CCR1, CCR10, CCR3, CCR4, CCR5, CCR6, CCR7, CCR8, CCR9, CCRL2, CD14, CD19, CD1A, CD1B, CD1C, CD1D, CD1E, CD209, CD22, CD244, CD247, CD28, CD320, CD3D, CD3E, CD3G, CD4, CD40, CD40LG, CD48, CD70, CD72, CD74, CD79A, CD79B, CD81, CD86, CD8A, CD8B, CDC42, CDH1, CDK4, CDNF, CELA1, CER1, CETP, CGA, CGB1, CGB2, CGB3, CGB5, CGB7, CGB8, CHGA, CHGB, CHIT1, CHP1, CHP2, CHUK, CIITA, CKLF, CLCF1, CLDN4, CLEC11A, CLEC4M, CMA1, CMKLR1, CMTM1, CMTM2, CMTM3, CMTM4, CMTM5, CMTM6, CMTM7, CMTM8, CNTF, CNTFR, COLEC10, COLEC12, CORT, CR2, CRABP1, CRABP2, CREB1, CRH, CRHR1, CRHR2, CRIM1, CRIPTO, CRIPTO3, CRLF1, CRLF2, CRLF3, CRP, CSF1, CSF1R, CSF2, CSF2RA, CSF2RB, CSF3, CSF3R, CSH1, CSH2, CSHL1, CSK, CSPG5, CSRP1, CST4, CTF1, CTLA4, CTSB, CTSE, CTSG, CTSL, CTSS, CX3CL1, CX3CR1, CXCL1, CXCL10, CXCL11, CXCL12, CXCL13, CXCL14, CXCL16, CXCL17, CXCL2, CXCL3, CXCL5, CXCL6, CXCL8, CXCL9, CXCR1, CXCR2, CXCR3, CXCR4, CXCR5, CXCR6, CYBB, CYLD, CYSLTR1, CYSLTR2, DAXX, DCD, DCK, DDX17, DEFA1, DEFA1B, DEFA3, DEFA4, DEFA5, DEFA6, DEFB1, DEFB103A, DEFB103B, DEFB104A, DEFB104B, DEFB105A, DEFB105B, DEFB106A, DEFB106B, DEFB107A, DEFB107B, DEFB108B, DEFB110, DEFB112, DEFB113, DEFB114, DEFB115, DEFB116, DEFB118, DEFB119, DEFB121, DEFB123, DEFB124, DEFB125, DEFB126, DEFB127, DEFB128, DEFB129, DEFB130A, DEFB130B, DEFB131A, DEFB131B, DEFB132, DEFB134, DEFB135, DEFB136, DEFB4A, DEFB4B, DES, DHX58, DKK1, DLL4, DMBT1, DUOX1, DUOX2, EBI3, ECD, ECPAS, EDN1, EDN2, EDN3, EDNRA, EDNRB, EED, EGF, EGFR, EIF2AK2, ELANE, ELAVL1, ELN, ENDOU, ENG, EPGN, EPO, EPOR, EPPIN, ERAP1, ERAP2, EREG, ESM1, ESR1, ESR2, ESRRA, ESRRB, ESRRG, F2R, F2RL1, FABP12, FABP2, FABP3, FABP4, FABP5, FABP6, FABP7, FABP9, FAM3B, FAM3C, FAM3D, FAS, FASLG, FCER1G, FCGR2B, FCGR3A, FCGR3B, FCGRT, FCN2, FGA, FGF1, FGF10, FGF11, FGF12, FGF13, FGF14, FGF16, FGF17, FGF18, FGF19, FGF2, FGF20, FGF21, FGF22, FGF23, FGF3, FGF4, FGF5, FGF6, FGF7, FGF8, FGF9, FGFR1, FGFR2, FGFR3, FGFR4, FGFRL1, FGR, FIGNL2, FLT1, FLT3, FLT3LG, FLT4, FOS, FPR1, FPR2, FSHB, FSHR, FURIN, FYN, GAL, GALP, GALR2, GALR3, GAST, GBP2, GCG, GCGR, GDF1, GDF10, GDF11, GDF15, GDF2, GDF3, GDF5, GDF6, GDF7, GDF9, GDNF, GFAP, GH1, GH2, GHR, GHRH, GHRHR, GHRL, GHSR, GIP, GIPR, GKN1, GLP1R, GLP2R, GMFB, GMFG, GNAI1, GNLY, GNRH1, GNRH2, GNRHR, GPER1, GPHA2, GPHB5, GPI, GPR17, GPR32, GPR33, GRAP2, GRB2, GREM1, GREM2, GRK2, GRN, GRP, GSK3B, GUCA2A, GZMB, HAMP, HBEGF, HCK, HCST, HDAC1, HDGF, HDGFL3, HFE, HGF, HJV, HLA-A, HLA-B, HLA-C, HLA-DMA, HLA-DMB, HLA-DOA, HLA-DOB, HLA-DPA1, HLA-DPB1, HLA-DQA1, HLA-DQA2, HLA-DQB1, HLA-DRA, HLA-DRB1, HLA-DRB3, HLA-DRB4, HLA-DRB5, HLA-E, HLA-F, HLA-G, HMGB1, HMOX1, HNF4A, HNF4G, HRAS, HRG, HSP90AA1, HSP90AB1, HSPA1A, HSPA1B, HSPA1L, HSPA2, HSPA4, HSPA5, HSPA6, HSPA8, HTN1, HTN3, HTR1A, HTR3A, HTR3B, HTR3C, HTR3D, HTR3E, IAPP, ICAM1, ICAM2, ICOS, IDO1, IFI30, IFIH1, IFITM1, IFNA1, IFNA10, IFNA13, IFNA14, IFNA16, IFNA17, IFNA2, IFNA21, IFNA4, IFNA5, IFNA6, IFNA7, IFNA8, IFNAR1, IFNAR2, IFNB1, IFNE, IFNG, IFNGR1, IFNGR2, IFNK, IFNL1, IFNL2, IFNL3, IFNLR1, IFNW1, IGF1, IGF1R, IGF2, IGF2R, IGH, IGK, IGL, IKBKB, IKBKE, IKBKG, IL10, IL10RA, IL10RB, IL11, IL11RA, IL12A, IL12B, IL12RB1, IL12RB2, IL13, IL13RA1, IL13RA2, IL15, IL15RA, IL16, IL17A, IL17B, IL17C, IL17D, IL17F, IL17RA, IL17RB, IL17RC, IL17RD, IL17RE, IL18, IL18R1, IL18RAP, IL19, IL1A, IL1B, IL1R1, IL1R2, IL1RAP, IL1RN, IL2, IL20, IL20RA, IL20RB, IL21, IL21R, IL22, IL22RA1, IL22RA2, IL23A, IL23R, IL24, IL25, IL26, IL27, IL27RA, IL2RA, IL2RB, IL2RG, IL3, IL31, IL31RA, IL32, IL33, IL33R, IL34, IL36A, IL36B, IL36G, IL36R, IL36RN, IL37, IL38, IL3RA, IL4, IL4R, IL5, IL5RA, IL6, IL6R, IL6ST, IL7, IL7R, IL9, IL9R, ILK, INHA, INHBA, INHBB, INHBC, INHBE, INPP5D, INS, INS-IGF2, INSL3, INSL4, INSL5, INSL6, INSR, IREB2, IRF1, IRF3, IRF5, IRF7, IRF9, ISG15, ISG20, ISG20L2, ITGAL, ITGAV, ITGB2, ITK, JAG1, JAG2, JAK1, JAK2, JUN, JUND, KCNH2, KDR, KIR2DL1, KIR2DL2, KIR2DL3, KIR2DL4, KIR2DL5A, KIR2DS1, KIR2DS3, KIR2DS4, KIR2DS5, KIR3DL1, KIR3DL2, KIR3DL3, KITLG, KL, KLKB1, KLRC1, KLRC2, KLRC3, KLRC4, KLRD1, KLRK1, KNG1, KRAS, LACRT, LALBA, LANCL1, LAT, LBP, LCK, LCN1, LCN10, LCN12, LCN15, LCN2, LCN6, LCN8, LCN9, LCNL1, LCP2, LEAP2, LECT2, LEFTY1, LEFTY2, LEP, LEPR, LGMN, LGR4, LGR5, LGR6, LHB, LHCGR, LIF, LIFR, LILRB3, LIMS1, LMBR1, LMBR1L, LOC102723407, LOC102724971, LPA, LRP1, LRSAM1, LTA, LTB, LTB4R, LTB4R2, LTBP1, LTBP2, LTBP3, LTBP4, LTBR, LTF, LYN, LYZ, MALT1, MANF, MAP2K1, MAP2K2, MAP3K14, MAP3K8, MAPK1, MAPK14, MAPK3, MAPK8, MAPT, MARCO, MASP1, MASP2, MAVS, MBL2, MC1R, MC2R, MC3R, MC4R, MCHR1, MCHR2, MDK, MET, MIA, MICA, MICB, MIF, MLN, MLNR, MMP12, MMP9, MPL, MPO, MR1, MSR1, MSTN, MTNR1A, MTNR1B, MUC4, MUC5AC, MX1, MX2, MYDGF, NAMPT, NCK1, NCK2, NCOR2, NCR1, NCR2, NCR3, NDP, NDRG1, NEDD4, NENF, NEO1, NFAT5, NFATC1, NFATC2, NFATC3, NFATC4, NFKB1, NFKBIA, NFKBIB, NFKBIE, NFKBIZ, NFYA, NFYB, NFYC, NGF, NGFR, NLRX1, NMB, NMBR, NOD1, NOD2, NODAL, NOS1, NOS2, NOX1, NOX3, NOX4, NOX5, NPFF, NPPA, NPPB, NPPC, NPR1, NPR3, NPY, NR0B1, NR0B2, NR1D1, NR1D2, NR1H2, NR1H3, NR1H4, NR1I2, NR1I3, NR2C1, NR2C2, NR2E1, NR2E3, NR2F1, NR2F2, NR2F6, NR3C1, NR3C2, NR4A1, NR4A2, NR4A3, NR5A1, NR5A2, NR6A1, NRAS, NRG1, NRG2, NRG3, NRG4, NRP1, NRP2, NRTN, NTF3, NTF4, NTS, NUDT6, OAS1, OASL, OBP2A, OBP2B, OGFR, OGN, OLR1, OPRD1, OPRK1, OPRL1, OPRM1, ORM1, ORM2, OSGIN1, OSM, OSMR, OSTN, OXT, OXTR, PAEP, PAK1, PAK2, PAK3, PAK4, PAK5, PAK6, PCSK1, PCSK2, PDCD1, PDF, PDGFA, PDGFB, PDGFC, PDGFD, PDGFRA, PDGFRB, PDGFRL, PDIA2, PDIA3, PDK1, PDYN, PENK, PF4, PF4V1, PGC, PGF, PGLYRP1, PGLYRP2, PGLYRP3, PGLYRP4, PGR, PGRMC2, PI15, PI3, PIK3CA, PIK3CB, PIK3CD, PIK3CG, PIK3R1, PIK3R2, PIK3R3, PIK3R5, PLA2G2A, PLAAT4, PLAU, PLAUR, PLCG1, PLCG2, PLSCR1, PLTP, PLXNA1, PLXNA2, PLXNA3, PLXNA4, PLXNB1, PLXNB2, PLXNB3, PLXNC1, PLXND1, PMCH, PML, PMP2, PNOC, POMC, PPARA, PPARD, PPARG, PPBP, PPIA, PPP3CA, PPP3CB, PPP3CC, PPP3R1, PPP3R2, PPP4C, PPY, PRDX1, PRDX2, PRF1, PRKCA, PRKCB, PRKCG, PRKCQ, PRL, PRLH, PRLHR, PRLR, PROC, PROCR, PROK1, PROK2, PRTN3, PSMB8, PSMC1, PSMC2, PSMC3, PSMC4, PSMC5, PSMC6, PSMD1, PSMD10, PSMD11, PSMD13, PSMD14, PSMD2, PSMD3, PSMD4, PSMD5, PSMD6, PSMD7, PSMD8, PSME1, PSME2, PSME3, PSPN, PTAFR, PTGDR, PTGDR2, PTGDS, PTGER1, PTGER2, PTGER3, PTGER4, PTGFR, PTGS2, PTH, PTH1R, PTH2, PTH2R, PTHLH, PTK2, PTK2B, PTN, PTPN11, PTPN6, PTPRC, PTX3, PYY, QRFP, R3HDML, RABEP1, RABEP2, RAC1, RAC2, RAC3, RAET1E, RAET1G, RAET1L, RAF1, RARA, RARB, RARG, RASGRP1, RASGRP3, RBP1, RBP2, RBP4, RBP5, RBP7, REG1A, REG3G, RELA, RELB, RETN, RETNLB, RFX5, RFXANK, RFXAP, RHOA, RIGI, RLN1, RLN2, RLN3, RNASE2, RNASE3, RNASE7, RNASEL, ROBO1, ROBO2, ROBO3, RORA, RORB, RORC, RSAD2, RXFP1, RXFP2, RXFP3, RXRA, RXRB, RXRG, S100A1, S100A10, S100A11, S100A12, S100A13, S100A14, S100A16, S100A2, S100A3, S100A5, S100A6, S100A7, S100A7A, S100A8, S100A9, S100B, S100G, S100P, S100Z, S1PR1, S1PR2, SAA1, SAA2, SBDS, SCG2, SCGB3A1, SCT, SCTR, SDC1, SDC2, SDC3, SDC4, SECTM1, SEM1, SEMA3A, SEMA3B, SEMA3C, SEMA3D, SEMA3E, SEMA3F, SEMA3G, SEMA4A, SEMA4B, SEMA4C, SEMA4D, SEMA4F, SEMA4G, SEMA5A, SEMA5B, SEMA6A, SEMA6B, SEMA6C, SEMA6D, SEMA7A, SEMG1, SEMG2, SEPTIN7, SERPINA3, SERPIND1, SFTPA1, SFTPA2, SFTPD, SH2D1A, SH2D1B, SH3BP2, SHC1, SHC2, SHC3, SHC4, SKIC2, SLC10A2, SLC11A1, SLC22A17, SLC29A3, SLC40A1, SLIT1, SLIT2, SLPI, SLURP1, SOCS1, SOCS3, SOD1, SORT1, SOS1, SOS2, SP1, SPAG11A, SPAG11B, SPINK5, SPP1, SRC, SST, SSTR1, SSTR2, SSTR5, STAB2, STAT1, STAT3, STC1, STC2, STING1, SYK, SYTL1, TAC1, TACR1, TAFA1, TAFA2, TAFA3, TAFA4, TAFA5, TANK, TAP1, TAP2, TAPBP, TAPBPL, TBK1, TCF7L2, TCHHL1, TEC, TEK, TFR2, TFRC, TG, TGFA, TGFB1, TGFB2, TGFB3, TGFBR1, TGFBR2, TGFBR3, THBS1, THPO, THRA, THRB, TIE1, TINAGL1, TK2, TKFC, TLR1, TLR2, TLR3, TLR4, TLR7, TLR8, TMPRSS6, TMSB10, TMSB15A, TMSB15B, TMSB4X, TMSB4Y, TNC, TNF, TNFAIP3, TNFRSF10A, TNFRSF10B, TNFRSF10C, TNFRSF10D, TNFRSF11A, TNFRSF11B, TNFRSF12A, TNFRSF13B, TNFRSF13C, TNFRSF14, TNFRSF17, TNFRSF18, TNFRSF19, TNFRSF1A, TNFRSF1B, TNFRSF21, TNFRSF25, TNFRSF4, TNFRSF6B, TNFRSF8, TNFRSF9, TNFSF10, TNFSF11, TNFSF12, TNFSF13, TNFSF13B, TNFSF14, TNFSF15, TNFSF18, TNFSF4, TNFSF8, TNFSF9, TOR2A, TPM2, TPT1, TRAF3, TRH, TRHR, TRIM22, TRIM27, TRIM5, TRPC4AP, TSHB, TSHR, TSLP, TUBB3, TXK, TXLNA, TYK2, TYMP, TYROBP, UBR1, UBXN1, UCN, UCN2, UCN3, ULBP1, ULBP2, ULBP3, UMODL1, UNC93B1, UTS2, UTS2B, VAV1, VAV2, VAV3, VCAM1, VDR, VEGFA, VEGFB, VEGFC, VEGFD, VGF, VIM, VIP, VIPR1, VIPR2, VTN, WFDC2, WFIKKN1, WNT5A, XCL1, XCL2, XCR1, ZAP70, ZC3HAV1, ZC3HAV1L, ZYX
